Gene lists read by software from the paper's tables and supplementary files (Rummagene). Names were converted to human gene symbols, whatever the organism studied; row order is not kept.

Genes (601): F13B, FABP5, CBLN4, CLASP1, SERPINA10, FGA, VCL, VIM, DGKH, CCT5, HLA-A, SHMT2, CA6, ITGB3, CNTN1, SSC5D, EIF4A1, MMRN2, PGK1, LACRT, PON3, PM20D1, ALDOA, LMNA, HSPA4, SAE1, NRP1, CA1, PMS1, GNPTG, LCN1, CPN2, FAH, S100A11, TAGLN2, PRG4, HPR, SERPINA7, RAP1B, BMP1, MGP, APCS, CFD, GPLD1, RPL8, PRSS12, CFH, IGFBP5, HYOU1, SNCA, SLC6A13, CFHR2, FGFR4, FGFBP2, C8B, C3, CCT6A, C1orf56, TAMALIN, CD2AP, DSG2, TCP1, DBH, OAF, SCGB2A1, CDH6, PCSK9, C1R, CFP, LCN2, YWHAB, S100P, KRT2, C19orf12, SGSH, A2M, SERPINF1, LGALS3, PLCH1, PROZ, BTD, MST1, CRTAC1, PDIA4, VAT1, OMD, RPL12, SPARCL1, C9, PCYOX1, HABP2, H1-4, MAN1A1, SOD3, KRT83, VWF, AXL, SNED1, HSPA8, AMBP, PRG2, APOM, ICAM3, FCN2, PODXL, ICAM1, PRR4, CACNA2D1, ALCAM, PYGL, KRT10, SELENBP1, SH3BGRL, ICOSLG, TRIM58, HSP90AA1, AHSG, MEGF8, LUM, DPM1, HSPG2, PLA2G7, OLFM1, PKM, PFKL, KIT, NCAM1, LYZ, DENND2C, BCHE, PI16, CPN1, F5, FCGBP, ITGA2, CILP, BST1, CFHR3, C2, CDH13, SHOC1, CADM1, ACTB, PRTN3, ITGA2B, C3orf85, GSR, ATP5F1A, SAA1, THBS1, TUBB1, CDH5, ENG, SERPINB1, PTPRF, ITLN1, ITIH1, FERMT3, APOH, CTSZ, PEBP4, TFRC, FETUB, ACE, FCGR3B, CNTN4, TPM3, PRDX6, CHL1, CLU, DDX55, CA2, KRT1, FBLN1, CCIN, YWHAZ, CTBS, PHB1, IGFALS, CSF1R, ATP10B, ORM1, CFI, FUCA2, LMAN2, CFL1, PROS1, PEPD, C18orf63, CD248, MYO9A, MSN, F10, SERPINA1, ADAMTSL4, TNC, C4BPA, B3GNT2, GPI, TBC1D30, CFB, ZYX, COL6A1, ABCB9, SERP2, LRG1, CETP, IMPG2, XPC, DDR1, PVR, RARRES2, IGF2, TPM1, ENO1, ARID4A, TIMP1, NDST3, SERPINA4, C4B_2, ARPC2, DDX46, MKRN3, CPQ, TGFBI, PYCARD, USP43, CFHR1, APOA5, C8G, COPS6, PLTP, CDH1, MTG1, COL6A3, MB, LBP, LRIG1, SRCAP, QSOX1, PPBP, TLN1, ANPEP, PROC, HEXB, LYVE1, HGFAC, ARHGDIB, CST6, KRT17, ANTXR2, PIGR, FUCA1, ADA2, ABI3BP, PLXDC2, C1RL, ANG, BPIFA1, HNRNPA1, COL18A1, CSTA, TPM4, LDHA, SLPI, ANXA1, AQR, TMEM135, APOC3, GP1BA, MDH1, FGG, PPOX, NEGR1, LTF, GOLM1, ANXA3, AFM, CILP2, GLA, CD5L, LAMP2, PRDX2, SLC25A5, DCD, PSMD7, CNDP1, CKM, HMGXB4, ANK2, BASP1, AP2A1, TNXB, LRRC42, ASB5, ACTR2, GSTO1, VTN, SERPINC1, AZGP1, ACSL4, ISLR, RPL17, HBG1, NID1, COL15A1, ABCA1, C5, IGFBP7, PTGDS, DNAH5, DRC11, RNASE1, JCHAIN, KRT19, TUBA1C, MYL6, GGH, S100A12, BICRAL, UBA1, GPNMB, SEMA4B, RPL18A, DMRT2, LGALS3BP, SERPINA6, PCOLCE, PGLYRP1, LTA4H, ZG16B, SLC4A1, PRKCSH, CLEC3B, A1BG, APOL1, THBS4, IGFBP3, ALB, MICALL1, PHB2, APOC4, CORO1A, GLIPR2, MUC5B, PTPRJ, MPO, ICAM2, F13A1, PRDX1, LAMP1, PADI6, HBB, GP1BB, BLVRB, C6, ATF6, AGT, APOC1, CAMP, CD163, MMP16, CSPG4, PTPRG, ITIH5, KNG1, APOC2, MINPP1, CTSS, TF, ECM1, IL6ST, KLKB1, ACTN1, EFEMP1, TUBB, PIKFYVE, CARD9, ITM2B, MMP2, RBP4, CP, HEG1, ANGPTL3, PFN1, ANGPTL6, PNP, IGF2R, CFHR4, INHBC, HLA-C, NCAM2, NPM1, PDIA3, WIPF1, ADIPOQ, ITIH3, C8A, C1QC, TPI1, DPP4, JAKMIP3, IGLL1, PF4, HSPD1, MMP9, HSP90B1, C4A, HP, APOA1, SELENOP, PON1, IL1RAP, SERPINA5, VIP, FCGR3A, CFHR5, S100A8, NAIP, SERPING1, SAA2, CSTB, CAVIN2, ADAMTS13, VASN, CAP1, ITIH2, MRC1, CRISP3, TXN, ARPC5, EXTL2, SUN3, P4HB, PLXNB1, ZBTB18, ITPR1, ANXA5, EIF5A, BPIFB1, CD44, NUCLEOLIN, PLG, HSPA5, FBN1, LECT2, SERPINF2, GSN, NUP188, CCL14, DMKN, GPSM1, F2, PGLYRP2, TKT, COMP, IGFBP6, APMAP, PRB3, KIF5C, ZNF99, SPTBN5, PIGW, IHH, APOF, ENPP2, F12, SHBG, APOB, ADGRF5, C7, C1S, SERPINA11, HYDIN, SLC38A10, CLIP1, WDR1, APOA4, SOD1, CAPG, ORM2, FAM3C, CAT, APOE, PPIA, SELL, IQCE, KIAA1958, MASP2, CRP, TCN1, HPX, LCP1, RELN, CCT7, B4GAT1, MBL2, CCT2, IGLL5, GPX3, LILRA3, CST1, PNPLA8, FBXO3, HBD, KRT9, ITPR2, VCAM1, CDC5L, MCAM, LDHB, ITIH4, GAPDH, DHX30, S100A9, HNRNPK, CD109, FCN3, HNRNPA2B1, F7, FGB, NUAK2, PIP, PICK1, TALDO1, APOA2, SLC3A2, ADGRG6, ITGB1, F9, VNN1, HEPACAM2, C4BPB, CD14, CPB2, NAGLU, SBSN, HBG2, EEF2, PSMC3, HRG, FLNA, POSTN, COLEC11, PZP, SERPIND1, FN1, CST3, FAP, ANTXR1, TTN, UMOD, OIT3, FGL1, TIMP2, B4GALT5, FKBP10, H1-5, KRT6C, GC, APOD, MASP1, SMG8, RAPGEF6, ELANE, SPTB, KRTDAP, LPA, SERPINA3, SAA4, TTR, P4HA2, ROBO4, H6PD, SKP1, ATP1A1, ATRN, DPEP2, IGFBP4, HBA2, NEO1, ALDOB, MYH9, TGOLN2, CTSD, MAN2A1, COLEC10, RPA3, PROCR, C1QB, LAMB1, AKAP9, PTPRM, AOC3, C1QA, F11, FKBP1A, LRP1, LCAT, B2M, SPP2
Column: mmc2.csv--Unnamed_1

Genes (1768): KATNIP, CLEC5A, EFEMP1, SEC16A, WFDC12, VASP, IL17RD, SNCA, HSPA2, FLNB, SEMA4D, VCAM1, PTPRM, CDH5, CACNA2D2, LSAMP, SFXN3, PTPRZ1, REG1B, ROBO4, RPS15A, SPARCL1, DSG2, F2, CD37, YBX1, LYVE1, VSIG10, KATNAL2, ENO1, FLNC, FGFR4, CKAP5, OGFOD3, MALSU1, JPT2, CFP, BIN2, FCGR2A, PRSS3, RPL6, GYG1, PSMB9, GFUS, HSPA8, MYO1F, C3orf85, EMILIN3, CD59, CDA, LOXL1, IL1RAP, H1-4, TNFRSF10C, HNRNPK, ADIPOQ, MARCKS, RCN1, LYPD3, PCDH9, FZD8, ADAMDEC1, BST2, SEPTIN9, THBS4, PGK1, PI16, APLP2, VWF, CHAD, IFI30, YWHAZ, GOLM2, TFF2, PSMD1, MANF, PDIA3, CD226, RECK, STC1, FAM3D, MYL1, PCBP1, COPB2, LRRK2, CLIP1, TPD52L2, ISLR, CFHR5, S100A7A, COL16A1, PYM1, S100A7, ATP6V1B2, RPL29, LTBP1, COLEC12, ACTR2, ABI3BP, PRRG4, IL36G, TSNAXIP1, SCGB2A1, NEDD4, IFNAR1, ABCA12, B3GNT7, IL2RG, PKHD1L1, AKAP12, ASAP1, PGD, ADGRG6, MUC1, SH3BGRL, WFDC2, SPINT1, GFRA2, FKBP1A, SCGB1D2, BNC2, TREX2, JMJD6, SOD1, DNAH11, GSTO1, DSC2, MET, RBP4, SCGB3A1, C4BPA, PECAM1, SORL1, ASAH1, ST3GAL6, KCNE3, IL2RA, GGCT, IGFBP7, ACVR1B, RPS25, CD84, LAMP1, WASHC3, SERPINA1, MECP2, NUCB1, MOG, CD74, SPON1, MILR1, CETP, ERLIN1, LYPLA1, LILRA3, COX7A2, VASN, LAMC1, C1R, PAK1, EVI2B, KLK10, ADGRB3, DLK1, ATP5PD, ADM, APOM, SUCO, APOE, CHGA, RPS6, SDF4, PON1, FSCN1, TNFRSF21, KLK13, PNPLA8, ST3GAL1, PCBP2, ACTR3C, EMCN, SUB1, SERPINF2, TGFBI, CTSV, LACRT, SDR9C7, SRL, SQSTM1, FAM3B, C4A, KRT3, CFHR1, ADD1, ALOX12B, MCAM, HYOU1, VDAC1, S100A12, KRT19, PPEF1, PPM1L, ART3, MSLN, SIRPB1, CD36, DBNL, JUP, GC, CHST10, SIRPB2, IL1R2, ATF6, PRKACB, LARP1, RPL35, CXCL17, APOA2, DMBT1, LRRC25, DAG1, CDH2, VNN1, PRKAR1A, TRIM29, APOA1, PPP1R18, HSPE1, EIF3J, HEPACAM2, CTSA, PPT2, KIR2DS4, TMEM108, C1S, LRRFIP1, PRAP1, NDRG2, ADGRA2, FOLR2, LY6G6C, ADGRA3, KRT80, PLAUR, UMOD, SYNE1, SFN, CCL15, PDCD6IP, LRG1, BPI, PF4, ADAM28, DEFA5, CAPZB, PDAP1, CDC42, TFF3, CTNND1, SFPQ, TPM1, SCARA3, NECAP2, CD276, SCPEP1, INHBC, SERPINB7, DYNC1LI2, IGLL5, GLOD4, RTN4, LILRA2, LEAP2, EHD1, FGL2, ST8SIA4, OGFR, ATF6B, MUC5B, SERPINB12, AFM, REL, STC2, GSDMA, CFB, GPR158, SLAMF1, TNXB, ACIN1, PSMA4, SLPI, LIPG, HLA-B, CTSF, TCTN3, NCAM2, IGFBP3, GLIPR2, JCHAIN, SRCAP, DOK1, ST6GAL2, GGT1, SEC22B, MFAP5, STK10, LPA, ANXA1, OLFM1, S100A14, RNASET2, IL1R1, LMNB1, TFRC, LYZ, KRT31, PTPRB, FABP1, PLXNC1, PICALM, PRAM1, F12, FAM107B, ABCA1, GP2, GP1BA, PTPRG, MYO1C, HRC, PEPD, FDCSP, IL6R, HNRNPC, LTBP2, DSG1, FGA, PDGFA, PSMC1, COL5A2, SPINT2, KRT5, PPIB, MELTF, ALB, HNRNPUL2, BASP1, RPL24, PROC, CDV3, SPRING1, TPPP3, THSD1, PTPRJ, COL4A2, MYLK, SMOC1, FN1, TAFA5, M6PR, SPESP1, RDX, NFS1, ABCF1, HDGF, AHNAK2, KRT4, DTD1, SGTA, CD86, CDYL2, BRCA2, CPNE3, RRBP1, C9, ECM1, PRRT3, CGREF1, NPW, CA2, CD8A, ADAM9, NID2, APOBR, DLST, IFNAR2, A1BG, RNASE2, XYLT1, CCDC183, CAPNS2, CORO1A, LUM, HBG2, MERTK, NAGPA, CNDP1, KIAA1549L, WDR44, SERPINA12, ERVMER34-1, KIT, SIL1, CSMD1, HBD, TFPI, MACROH2A1, CD5L, PRB3, CYRIB, COL1A2, AMZ2, TNFRSF1A, IGF2, NHERF1, MRC2, NEGR1, SLC39A10, APLP1, PSMA5, HOPX, SORT1, TPST2, ELN, MYH1, NUCB2, SLC12A1, F10, ANTXR1, PTPRO, MYRF, CD320, PDLIM7, FYB1, ICAM3, DMXL2, SERPINA3, PKP3, ERO1A, SUSD5, GLA, GMPR2, RACK1, ITIH3, NCF2, ZG16B, PDLIM1, NTM, AHSG, BCAP31, ITGB3, CEP170, EEF1D, PLXDC1, NACA, EPB41L2, PF4V1, OPCML, S100A9, APP, BMPR2, SPN, SNX12, STMN2, NTRK1, RPS3, CPE, MNDA, ASPRV1, ANTXR2, CEACAM6, PRR4, DMRT2, SERPINC1, NUCKS1, CLIC1, SAMD4B, CREB3L3, HSD17B4, SDC4, KLK1, VPS37B, PIBF1, SERPING1, OAF, DDOST, COLEC11, MUCL1, CLCA4, CAST, ARPC2, BCORL1, YBX3, CSTB, RPL7A, DNER, ADD3, PLA2G1B, ALDOC, CRTAC1, CAPN7, KRT6A, CD160, PLIN4, PTPRN, SERPINB4, RPL23, HBA2, LY96, RIDA, CAVIN2, C1orf116, MAP7D1, NECTIN3, EEF2, EFNB2, TYMP, CHRDL2, PYCARD, TJP2, CRP, DBI, HNRNPU, RPL23A, FAM177A1, LIFR, PCOLCE, RNASE6, VIPR1, ANG, NMT1, AK2, MARS1, OLA1, ATP1B1, LBP, CXCL10, TNFRSF19, ARPC5, PCYOX1, CDHR2, ARHGAP4, SIGLEC7, TMA7, CLTB, SRRM2, TBX5, PLEKHO2, ABCA13, CCL16, MARCO, FAM234A, SLC39A6, A2M, TST, CD14, DMTN, IDH1, KITLG, ALPK3, ADAM17, OVGP1, KDR, CALD1, KLHL23, DDRGK1, TXNDC15, CEACAM1, APEH, DPM1, OR5P3, GYPA, FCGR1A, PTPN12, CHID1, COL14A1, DDX46, PAFAH1B1, GP6, FCGR3A, SPRR4, CD109, NCAM1, CLINT1, RAD23B, ERCC6, DMKN, INAFM2, F3, VPS26B, TIMD4, CFHR3, GORASP2, CRIP1, TCOF1, APOA4, SDC1, KIF11, TF, PLCH1, SMPD4, GAPDH, NCF4, FAM114A2, C8B, HSPA4, LDHB, GSTM2, KRT15, LEPR, HNRNPA0, SMAP2, COL6A2, SH3GL1, TUBB, CCT8, CR2, FCGBP, CPA4, RPLP2, ITGA2B, SPRR2E, SPRR1A, IL16, TALDO1, FLG, COL6A3, MUC20, IGFBP2, BGN, C1QB, GPNMB, FMOD, COPB1, HPR, OSCAR, RNASE7, TSPAN2, WAS, TACSTD2, PLBD1, IL10RB, SELPLG, MEP1A, LGALS3, HEXB, RPS14, F7, IGF1, HMCN2, SIGLEC9, S100A3, DECR1, CNTN3, TNFRSF17, CD63, GANAB, ILF3, PDS5B, SCARF2, MMP14, MIA3, PRELP, RPS12, DIAPH1, RNF150, HSP90AB1, TACC3, ATP6AP1, LNPK, UFM1, PDGFD, NDUFV3, RPS27, LGALS7B, CDH13, PRSS8, MESD, KRT76, IL18BP, SH3BGRL2, GM2A, CNN3, GLRX, CD33, THY1, NHLRC3, NRCAM, CST6, CCL14, EIF4A1, EDC4, BPIFB2, LTBP4, PI3, TUBB6, UBAP2, SERPINB2, ADGRG1, HMGA1, CALU, PKP1, TIMP2, ITGAM, CD27, CHGB, FGG, CKM, YWHAH, SFRP4, PSMB1, PDGFRB, LRRC4B, COPS5, RPS16, KIAA1191, CREG1, NOTCH1, EMILIN2, FCAMR, RPL10A, LILRA6, SERPINF1, KRT34, B3GNT2, COMP, PI15, LYNX1, JPT1, LRP1, CASS4, APCS, KRT14, THRAP3, SCGB3A2, DCD, SCG5, C7, SERPINA10, PRELID3A, COPG1, NRXN3, SLURP1, TGM3, PSMB4, RPTN, MASP1, IGFLR1, PABPC1, SERPINB10, ST13, APMAP, VAMP8, KRT73, EPB41L3, RPL8, RPS13, PLIN3, SDCBP, LYPD2, NRN1, COL11A2, CST1, EIF4H, HSPD1, CSF1, SAFB, RNPEP, HSPB1, SLAMF7, CD58, TWSG1, SERPINA7, PSAP, PSMA2, GPX3, WIPF1, ALDH3A1, SAA4, KRT13, ACTR3, CCSER1, UBR4, TBCA, CEP104, ITIH1, CASP14, ICAM1, PSMB3, LRRC19, CFH, PILRA, C1orf56, PLG, SON, ARHGAP45, NAMPT, A2ML1, CAPN1, CRELD1, CSTA, GKN1, TNNI1, DMP1, COPE, PPP2R1A, GOLM1, AHCY, MMP9, LILRB5, EWSR1, CYBC1, G6PD, CADM1, CNTN4, CXCL12, OPRPN, TUBA8, DSC3, ADGRE5, GSTP1, F5, COX6C, COX4I1, GBA1, BST1, CR1, RPS28, PTMA, HADHA, CLPS, ELANE, NRGN, CTSH, ACTN4, TNFRSF14, DDX55, MYL9, CCL18, CHCHD3, CSF2RA, EZR, AHCYL2, SYPL1, APOH, WAC, CDH1, CAP1, SULT1B1, VGF, GPLD1, UBE2L3, PTPN18, ETFB, PLXDC2, IL13RA1, GGH, THPO, VIT, EPPK1, PPIL4, MSMP, FSTL3, CD46, ADRM1, TIMP1, PEAR1, FKBP3, HNRNPAB, FGD6, C4B_2, PIAS4, YARS1, HBB, TCIRG1, F11, STMN1, PXDN, F11R, SHBG, SCARA5, SPP2, ATP1B2, ANGPTL2, CFHR2, CD200R1, LPL, APBB1IP, ACP3, ARHGEF1, PSMA1, PPP6R3, SELL, KRT35, HNRNPM, LSP1, CRNN, KRT17, SULF2, NUCLEOLIN, KPRP, SERPINB3, SNED1, MINDY1, SCGB1A1, ROR1, IGFBP6, FLT4, DYNC1H1, TGOLN2, GSN, ANPEP, GINM1, ATP1A1, ZNF185, MSN, DLK2, CORO1C, VIM, FAS, FGFR2, TNFRSF1B, CD34, ACVR1, ADGRD1, RNASE3, PDE4DIP, KLRK1, SPTBN4, PRSS1, CNTN1, ASPH, PRDX6, PRDX5, HS6ST2, SMARCC2, HNRNPD, TUBB4B, ATRN, RPL27A, EVPL, NONO, TPM4, GDI2, COL11A1, ADGRL4, CPN1, TGM5, ITIH4, GALNT5, RAB10, PCDH1, NPC1, CANX, SPTBN1, CILP, HSPA9, SNAP29, INSL3, ICOSLG, SCGB2A2, BTD, SOST, NIBAN1, KRT10, CDH11, NPEPPS, PGAM1, CX3CL1, SGCD, PON3, CFD, EFEMP2, CRELD2, KLKB1, ITGB2, HEG1, CFAP91, CBLN4, LY6H, VSTM1, CD248, C1QC, CTSG, RPS10, BCHE, MEGF10, SPARC, KNG1, SORBS2, CST7, PLA2G4E, RPL11, CFHR4, FAM3C, FGFBP2, HAMP, CFI, ING2, C5orf15, MUC7, SPINK7, NRP1, KRTDAP, AFF4, FBLN1, CBLN2, NCR3LG1, COLEC10, F9, COL6A1, PDLIM5, ZPR1, F13A1, CBR1, UCHL3, NCOR1, LASP1, CTBS, MDH2, GIP, ORM1, PIK3IP1, CLCA2, TFF1, ALCAM, PCOLCE2, AGFG1, AXL, CD99, KRT85, RPS18, COL1A1, GNAI2, TNFRSF12A, LAMP2, FCER1G, TCN1, FLT3, CBX3, LOX, MYH9, APOC1, CD48, CYTL1, GNPTAB, EPB41, KRT23, SELE, LMAN2, NME1, TUBB1, PRKCSH, DCPH1, FGFR3, SPRR3, SERPINA11, ARHGAP27, ACSL1, YWHAG, CCL24, S100A4, CARHSP1, RPL27, ALPL, SLK, IL15RA, PPP1R12A, GPR37L1, RPL17, TSBP1, CORIN, LRRC59, PGLYRP1, TPT1, CNTFR, FCN3, ITGB1, TBC1D30, SAA1, FETUB, KLK7, COL18A1, LFNG, TMEM50B, TREM2, PSMC6, PAICS, AZGP1, G0S2, ZZEF1, C3, CCAR1, EPRS1, MASP2, MYH7, MSTN, TNFSF8, H1-5, MUC16, SRRM1, FBLN5, APOD, UBQLN1, CP, EIF3E, ITLN1, PNP, SERBP1, C5, HJV, PPP1R1B, ALAD, PSMB5, PLP2, TAGLN2, MB, SCG2, LCN1, HGFAC, FNDC1, NECTIN1, APOL1, DYNC1I2, TTN, MANSC1, EMILIN1, MMRN1, MXRA5, PSMB2, HMCN1, ASGR2, RCC1, XG, QSOX1, MGAT1, RBM14, S100A8, HPX, SAA2, LAMA4, KRT8, CD96, TLN1, NEDD8, EIF4G1, ACYP2, ALDH9A1, TKT, IL3RA, SLC38A10, KIF5B, CBLN1, MIF, MLLT1, B3GALNT1, LCP1, NEU2, CNN2, FBLN2, CD163, ME1, TCTN1, HSPG2, RPS2, ARG1, PIP, AHDC1, ZYX, FMNL1, ROCK1, BPIFB1, LAMB2, YWHAE, MAP4, SERPINB1, SCEL, MTDH, SH3YL1, NCSTN, CALML5, APOF, PZP, BAG3, SERPINA5, ITPR1, S100A16, ATP6V1A, SNRPA1, RALY, EFCAB14, ALDOB, SRGN, IGDCC4, LCP2, SVIP, CTSC, PARK7, OMD, BCAN, S100P, INHBE, PSMD4, TACC2, CLIC6, IDE, SMOC2, TRAPPC4, DNAJB1, CHST13, CAMP, PMS1, CDON, ITM2B, MBL2, HNRNPA1, POSTN, PTPRC, SF3B2, KREMEN1, DPM3, CADM2, IL33R, HAVCR2, AP2B1, AGT, B2M, PA2G4, SELP, ITGB6, GALNT7, TNMD, FOLR3, USE1, NEXN, PTMS, ELFN2, IGFBP4, RCSD1, ACTB, FGFBP1, ARL13B, SSR1, SF3A1, BPIFA1, MYL6, STIP1, GHR, RBMXL1, PSME1, ALOXE3, CPQ, SFTPD, PRDX1, C8G, CRISP3, COX17, SLC4A5, EIF4EBP1, GNB2, CDHR5, RAB14, ACAN, FABP5, NOTCH2, CFL1, NUDC, CYCS, GUCA2A, CXCL2, SELENOP, PKM, TGFBR2, ANGPTL3, LILRB1, CRIP2, PSAPL1, SEMG2, HSP90B1, IVL, N4BP2L2, RPL22, BTF3L4, PLEC, ITGA1, LAIR1, MPZL1, IGFBP5, C6orf132, CTBP1, DSC1, CDC37, PCSK9, PCSK6, SERPINB5, AK1, TMSB4X, KHSRP, BLVRB, NEK9, CDSN, YWHAQ, LRBA, KLHDC1, MYO15B, H1-0, UBA1, ANP32B, CSRP1, DARS1, VCP, ANXA3, MPO, FURIN, HNRNPL, SNRPD3, IL7R, HSD3B2, MST1, SOD3, TYRO3, RHOA, KRT1, SERPINA6, GFPT1, FSTL1, LSR, ANXA5, RPS19, BOC, C2, BTK, CUTA, ARHGDIB, TXNDC17, HP, TGM1, CACNA2D1, BSG, SNCG, KRT33B, SERPINI1, PAK2, DEF6, UBR5, FCN2, CCL21, PLD4, LTF, SPRR2A, ALDOA, PTGDS, TOR1AIP1, FGFR1, SH3BGRL3, SLC4A1, SUSD1, ARPC1B, TMEM40, MDK, AMBP, SERPINB13, PPIA, DPEP2, COL3A1, ALYREF, UBQLN2, ITIH2, TRAF3IP3, MMP11, FBN1, NPM1, VCL, DPP4, FOLR1, CMPK1, MUC5AC, SPINK5, CPB2, C5orf46, PGLYRP2, CCDC126, ITFG1, PODXL, EIF3H, PPP1R9B, CTSB, PRB1, FXYD2, NAP1L4, PPBP, KRT16, PRNP, ANXA2, HABP2, CAND1, KRT78, RPL3, BCAR3, ADGRF5, SIDT2, ESAM, LILRB2, ATL3, PPP1R7, TAOK1, TMEM248, FCMR, KRT6C, YWHAB, TMPO, DSG3, ATP6AP2, VSIG4, VTN, OSTM1, LAMP3, SEPTIN5, TTR, ADGRL3, APOC4, PRTN3, SEPTIN11, GART, IGLL1, MXRA7, DCN, MGAT3, CARD9, INSR, CRKL, S100A2, UIMC1, LCN2, CD6, NCCRP1, CTSD, MTPN, RPL12, PSMA3, BMP1, CALR, SMPDL3A, NTRK2, FGB, LDHA, AHNAK, TPI1, CCDC88B, CYP4X1, IRAG1, CDC5L, RNF213, KRT6B, HARS1, ENG, MADCAM1, SPPL2A, LCAT, ARFIP1, HMGB2, PSMB6, MMP8, SHISA5, PRDX2, GAA, DSP, GRN, TREML2, ACTN1, MEGF9, KIAA1549, BTLA, APOC3, SPTAN1, ADGRG5, ALDH2, DEFB4B, VCAN, AZU1, NAGK, EEF1G, BLMH, CTTN, HMGB3, TM2D1, EIF5A2, ATP5F1B, BACC1, ATP5F1A, FLNA, POF1B, CD44, API5, RNASE4, NUP210, STK26, NUMA1, CD82, NCAN, PDCD1LG2, NOTCH4, S100A11, EFNB1, DEFB1, CLEC3B, PGM2, CSPG5, IL17RA, IQGAP1, ARHGAP1, C8A, ARMH4, HENMT1, CST3, KRT77, CD209, EEF1B2, FDPS, C4BPB, PODXL2, TXN, ICAM2, C1QBP, NTRK3, PLA2G4D, TMX1, HNRNPA2B1, USO1, PRG4, STOX2, FXYD7, S100A13, ST6GALNAC1, AFF2, IMPG2, ORM2, PRG2, GUSB, SCN3B, PRB4, RPS8, P4HB, CTRB2, PCSK5, CC2D1A, AGRN, RPL34, PPP1CA, PIGW, HYI, LGALS3BP, PRRT4, CLU, PLXNB1, NSFL1C, SMG9, ANKLE2, IGSF10, PIGR, ACAT1, KRT79, GFRA1, THBS1, CCN3, SERPINA4, VAT1, CNPY3, CCDC80, SLC39A14, VEGFD, PIEZO2, OSMR, JSRP1, TNNT3, PRSS23, NGFR, SERPIND1, MGP, ART4, CD99L2, HSP90AA1, C1QA, COL5A1, VAPA, CYP2S1, USP17L10, DPYSL2, BPIFB4, TYROBP, F8, FLT3LG, SAP30BP, HMGN5, OIT3, SPINK9, QRICH2, CD300A, NPC2, DKK3, NEO1, RNF13, H1-10, ANKRD30B, PLD3, SERPINB6, TES, ARHGEF2, NBL1, LMNA, FLOT1, PSCA, SIRPA, TOLLIP, FSHB, GPX4, EPDR1, COCH, SEZ6L2, NLN, CA1, TOM1, PFN1, DBH, FCER2, EIF5B, CEACAM5, LDB3, FCGR3B, PROCR, COL2A1, HLA-A, PCNP, SCARF1, SNX3, MARK2, APOC2, LORICRIN, SPINK1, KRT9, ENSA, SMNDC1, HAL, PROZ, CYBRD1, TM2D3, TPM3, PROS1, KPLCE, RGMA, ADGRE1, HSPA5, TMEM132C, RAN, FASN, APOB, KIAA0319L, TNFRSF8, RPL4, SPP1, THSD4, MMRN2, PHB2, HMGB1, RPUSD3, REG1A, CLASP1, LGALSL, PVR, L1CAM, HLA-C, GLUL, CEBPB, CALML3, WDR1, ADAMTSL4, SYMPK, F13B, GOLIM4, CSF1R, MAN1A1, CKMT1B, ITIH5, SSC5D, LAMA2, CLIP2, ANKRD55, CAPG, FLG2, MEPE, IGFALS, STOM, LMO7, MYH2, C1RL, MICALL1, PPA1, HRG, TNC, CHL1, PLTP, CHD4, HRNR, STK17A, STX7, EGFR, FUBP1, CLCA1, ABCB9, CLN5, NPTN, KLK11, CA6, SBSN, RAB7A, ADGRG2, EMD, GALNT6, CXCL9, AGA, CPN2, PSMA6, IL6ST, PGRMC1, ADAMTS13, TUBA4A, SEZ6L, GOT1, PSMA7, STIM1, RPL19, PDGFRA, SYNGR2, ARHGAP18, TMEM25, PNPLA5, RPL13, FCAR, KIAA0753, RAP1B, HCLS1, PTPRK, MARCKSL1, ITGA7, KRT2, CLEC4M, RNASE1, GNS, FCGR2C, PADI4, CXCL16, AP2M1, ARHGDIA, ZC3HAV1, PPL, RPL5, CD55, ADIRF, EIF4B, RPS20, CAT, ITSN1, DAP, PIN4, FAM120A, RNF214, CLTC, PMEL, C6
Column: mmc3.csv--Unnamed_1

Paper: PMC12597270
